Gene lists read by software from the paper's tables and supplementary files (Rummagene). Names were converted to human gene symbols, whatever the organism studied; row order is not kept.

Genes (190): ACTN1, ADAMTS12, AEBP1, AHNAK2, AMIGO2, ANKRD50, ANO1, ANOS1, ANTXR1, ANXA2, AP3M2, ASAP2, ASPN, ATP2C1, BGN, C1QTNF5, CACNB3, CALU, CAPG, CAPRIN2, CCDC74B, CCN4, CD276, CDH11, COA1, COL10A1, COL11A1, COL16A1, COL1A1, COL1A2, COL3A1, COL5A1, COL5A2, COL6A3, COL8A1, COL8A2, COMP, CST1, CTHRC1, CTSK, DACT1, DCBLD1, DCBLD2, DIO2, DKK3, ECM1, EDNRA, EIF5A2, ENC1, ETV1, FAP, FBXO32, FGD6, FKBP7, FLOT1, FN1, FNDC1, FZD2, GALNT10, GGT5, GJB2, GLG1, GLIS2, GPNMB, GPRC5A, GPX8, HOPX, HOXA3, HOXB2, HOXB3, HOXB7, HSPG2, HTRA1, IER5L, IFT81, IGFBP3, IGFBP5, INHBA, IRS1, ISLR, ITGA2, ITGB5, ITGB6, ITGBL1, ITPRIPL2, KCTD1, KDM5B, KIAA1217, KIAA1755, KRT17, KRT7, LAMC2, LAMP5, LOXL1, LRRC32, LRRN1, LTBP1, LTBP2, LTBP3, LY6E, MAGED2, MAP4K4, MARVELD1, MBOAT2, MFAP2, MFGE8, MICAL2, MMP2, MOXD1, MPZL1, MXRA5, MXRA8, MYOF, NCOR2, NHS, NOTCH3, NOX4, NREP, NT5DC2, NTM, NUAK1, OLFML2B, OLR1, PCDHB10, PDGFC, PDGFRB, PDLIM7, PGM2L1, PHLDA2, PHLDA3, PIAS3, PKM, PKP4, PLOD3, PLXDC1, PLXDC2, PMEPA1, POGLUT2, POSTN, PRR16, PTTG1IP, RAB31, RASAL2, RBMS2, RPGRIP1L, RUNX1, S100A11, SFRP2, SFRP4, SH3PXD2A, SH3PXD2B, SHISA2, SKI, SLC10A3, SLC16A3, SLC24A3, SLC6A6, SLPI, SMURF1, SMYD3, SOX4, SPOCK1, SPON2, SQLE, SRPX2, STEAP1, STK3, STK36, SULF1, TAFA5, TANC2, TGIF1, TGM2, THBS2, THY1, TIMP1, TM4SF1, TMEM204, TMEM87A, TNFRSF11B, TNFSF4, TNPO2, TPBG, TREM2, TRIP6, TSPO, UNC5B, VCAN, VGLL4, ZC2HC1A
Column: CAM4-7-5727-s001.xlsx-Sheet1-Name
Caption: top 1% genes overexpressed and down‐expressed in 78 PC samples were shown in Appendix **S1**  Click here for additional data file

Genes (17): CHSY1, CRISPLD2, E2F3, EGLN3, F2R, FARS2, GEMIN4, IQSEC3, KCNK5, MTHFD1L, NDUFA3, NIPA2, PPFIBP2, PPP2R2A, RNASEH2B, SOX4, TXNDC15
Column: CAM4-7-5727.nxml--Gene
Caption: A total of **1**  List of genes identified by TWAS for PC (P value<0.05)KCNK5RP11‐65J3.1PPP2R2APPFIBP2GEMIN4NIPA2RNASEH2BFARS2E2F3SOX4MTHFD1LF2RTXNDC15NDUFA3CRISPLD2CHSY1EGLN3IQSEC3LRP5L

Paper: PMC6247024
